Gene lists read by software from the paper's tables and supplementary files (Rummagene). Names were converted to human gene symbols, whatever the organism studied; row order is not kept.

Genes (23): CADM2, ETV5, FAIM2, FANCL, FTO, GNPDA2, LRP1B, MC4R, MTCH2, MTIF3, NEGR1, NRXN3, PRKD1, PTBP2, QPCTL, RPL27A, SEC16B, SH2B1, SLC39A8, TFAP2B, TMEM18, ZC3H4, ZNF608
Column: 12967_2015_459_MOESM1_ESM.docx-0-Nearby_gene

Paper: PMC4422146
